Paper: PMC4243690
Gene lists read by software from the paper's tables and supplementary files (Rummagene). Names were converted to human gene symbols, whatever the organism studied; row order is not kept.

Column: fimmu-05-00558.nxml--Host_protein
Caption: ubiquitin-like families, deubiquitinases, or E3 ligases are described in the sections below (see Table **1**)  Host proteins relevant in ubiquitin-mediated response to Salmonella infectionOPTNp62NDP52LRSAM1USP18UCH-L1HsRMA1UbcH5cTRAF6TRIM21
Genes (6): TRAF6, TRIM21, USP18, OPTN, LRSAM1, CALCOCO2
